Gene lists read by software from the paper's tables and supplementary files (Rummagene). Names were converted to human gene symbols, whatever the organism studied; row order is not kept.

Genes (13): BMS1 WDR36 SF3B3 NOP58 ELP1 DKC1 URB1 URB2 TSR1 NOP56 POLR3C POU2AF1 PPIP5K1
Column: 41467_2022_34417_MOESM9_ESM.xlsx-Signiinteractom_of_nuclear_Xrn1-Unnamed_5
Caption: Supplementary Data 6

Paper: PMC9684461
